Paper: PMC10000275 (part 4 of 4)
Source: Rummagene, which extracts columns of genes from supplementary tables. Genes are given as human symbols even where the study used another organism, and not in the table's order.

Column: AGM2-6-35-s002.xlsx-Human_longevity-Gene_s
Caption: were experimentally identified to be associated with cancer progression, senescence, aging, and longevity (Table **S8**)  Table S8  Click here for additional data file
Genes (139): ABCC4, ACE, ADA, ADA2, ADARB1, ADARB2, ADIPOQ, ADRB2, AGER, AGT, AGTR1, AKAP10, AKT1, APOA1, APOA4, APOB, APOC1, APOC3, APOE, ATM, ATRIP, BTBD9, CACNA1C, CAMK4, CARS1, CASP5, CCL5, CDH4, CDKN1A, CEP128, CETP, CHIT1, CHLSN, CLSTN2, CPB2, CYP19A1, CYP1B1, DRD4, EGFR, ERCC2, ESR1, EXO1, F7, FOXO1, FOXO3, FSHR, GH1, GHRHR, GHRL, GHSR, GPX1, GSR, GSTT1, GSTZ1, H2AX, HFE, HLA-DQA1, HLA-DQB1, HLA-DRB1, HMOX1, HP, HPCAL1, HSPA14, HSPA1A, HSPA1B, HSPA1L, IFNG, IGF1R, IGF2, IGF2R, IL10, IL18, IL6, INS, INSR, IRS2, ITGB3, KL, LYN, MAP3K7, MEFV, MLH1, MSTN, MT-ATP8, MT-ND2, MT-ND5, MT1A, MT2A, MTR, NCAM2, NDUFS1, NHERF2, NLRC5, NOS1, NR3C1, PARVG, PAX4, PCSK1, PICALM, POLB, PON1, PPARG, PPP2R2C, RAD23B, RAD52, RUNX3, SDC4, SERPINE1, SIRT1, SIRT3, SIRT6, SLC25A27, SLC6A4, SOD2, SSTR3, STK24, SULT1A1, SVEP1, TAFA5, TAS2R16, TERT, TGFA, TGFB1, TH, TLR4, TNF, TOMM40, TP53, TTR, TXNRD1, UBE4B, UCP1, UCP2, UCP3, VEGFA, WRN, XDH, XRCC5, YTHDF2
